Source: Rummagene, which extracts columns of genes from supplementary tables. Genes are given as human symbols even where the study used another organism, and not in the table's order.

Genes (7): NCAM1, PTPRC, SPN, CD14, CD8A, CD19, CD4
Column: jkac253.nxml--Marker_specificity
Caption: The antibody cocktail was generated by first adding appropriate amounts of fluorescent-conjugated monoclonal antibodies (**Table 1**)  Antibody markers used for cell-type identificationCD4+ NK TCD45CD3CD4CD8CD56CD43CD19CD14CD16

Paper: PMC9635627
